Paper: PMC3458924
Gene lists read by software from the paper's tables and supplementary files (Rummagene). Names were converted to human gene symbols, whatever the organism studied; row order is not kept.

Column: 1471-230X-12-88.nxml--Unnamed_0
Caption: the differentiated cells demonstrated a decreased expression of the typical MSCs markers, such as CD7**3**  Characterization of UCMSCs after 28 days of cultureMSC MarkersCD29CD73CD90CD105CD166HSC MarkersCD14CD34CD45CD71c-kitHLA-DR
Genes (8): ALCAM CD14 CD34 ITGB1 NT5E PTPRC TFRC THY1

Column: 1471-230X-12-88.pdf-6-CD105
Genes (5): ALCAM CD14 CD34 PTPRC TFRC
